Source: Rummagene, which extracts columns of genes from supplementary tables. Genes are given as human symbols even where the study used another organism, and not in the table's order.

Genes (6): ALDH1A1, CD24, CD44, ITGA6, PROM1, THY1
Column: biomolecules-11-00380.nxml--Marker
Caption: describe the involvement of miRNAs in the regulation of several signaling pathways of bCSCs (**Table 2**)  MiRNAs implicate in the bCSC biologyNot applyLin28, Sox2 and β-cateninLin28SCD1APCSam68Frizzled 7 and TNKS2FSTL1Xin1, Gsk3β, Dkk1, Smad3 and Smad4LATS2STAT5APTENPD-L1ATMSMAD2

Genes (10): APC, ATM, CD274, FSTL1, KHDRBS1, LATS2, PTEN, SCD, SMAD2, STAT5A
Column: biomolecules-11-00380.nxml--Target

Paper: PMC7998729
